Paper: PMC8249607
Source: Rummagene, which extracts columns of genes from supplementary tables. Genes are given as human symbols even where the study used another organism, and not in the table's order.

Column: 41467_2021_24363_MOESM4_ESM.xlsx-Bperp_chimera-Unnamed_10
Caption: details about the matrices obtained by applying our method are provided in Supplementary Data **2**  Supplementary Data 2
Genes (6): C12orf57 C2 C3 C4A C5 C9
